Paper: PMC8261504 (part 60 of 183)
Source: Rummagene, which extracts columns of genes from supplementary tables. Genes are given as human symbols even where the study used another organism, and not in the table's order.

Column: ADVS-8-2101458-s013.xlsx-S_Table_8_3_GSE21032-Unnamed_145
Caption: Supporting Table 8.3  Click here for additional data file
Genes (625): AAAS, AADAT, ACADM, ACOD1, ACSL5, ADRA1A, AEBP1, AHSA1, AJUBA, AKR1C1, ALDH18A1, ALDH1A1, AMD1, AMOTL2, ANAPC10, ANK2, AOAH, AOX1, APPL1, AQR, ARGLU1, ARHGAP4, ARHGEF33, ARPC2, ASF1A, ASPN, ASTN2, ATAD3A, ATAT1, ATF3, ATG2B, ATIC, ATM, ATP6V1G1, B3GALNT1, BACC1, BAMBI, BATF3, BAX, BAZ1A, BBLN, BBX, BCL2L11, BCOR, BEND6, BFSP1, BICD1, BIRC5, BRAF, BRD3OS, BTG2, BTN3A3, BYSL, BZW2, C11orf71, C21orf91, C2CD4A, CACTIN, CALCR, CALCRL, CALML6, CAMK2B, CAMTA1, CARD10, CASKIN2, CASP1, CAT, CBFA2T3, CBX5, CCDC90B, CCL7, CCND1, CCNG2, CCT6B, CD1B, CD302, CD69, CDC25A, CDC25C, CDH6, CDK1, CDPF1, CDS2, CENPA, CENPU, CEP70, CES5A, CFAP107, CFTR, CHAC1, CHI3L1, CHMP4A, CHN1, CHRNA5, CHRNB2, CIRBP, CLCN5, CLEC16A, CLPB, CNIH2, CNN2, CNN3, CNPY2, COL1A1, COPS6, COPZ1, COXFA4L3, CPD, CPN1, CSGALNACT1, CST6, CSTB, CTCF, CTDP1, CTNNAL1, CXCL17, CXCL6, CXCL8, CYP27A1, CYP4F3, CYRIA, DAB2, DAPK3, DCAF1, DCTN3, DCUN1D4, DDAH1, DDX18, DDX3Y, DEFB1, DHRS2, DNAH3, DNAJA1, DNAJB9, DNAJC1, DNAJC12, DPF1, DPYSL3, DTL, DUSP6, DYRK3, ECM2, EEF1A1, EGLN3, EIF3H, ELK3, ELOVL6, EMC8, EMP3, EP400, EPB41L4B, EPHX2, EPM2AIP1, EPN3, EPSTI1, ERCC8, ERRFI1, EVX1, EXOSC10, EXOSC8, F3, F7, FAM110A, FAM174B, FAM181B, FAM3A, FBXO5, FEN1, FERMT3, FERRY3, FEV, FGF10, FGFR4, FKBP4, FLI1, FN1, FNDC11, FOLH1, FOLR1, FOS, FOXD1, FRMD6, FTH1, FUBP1, GABARAP, GABBR2, GABRP, GALE, GALK2, GALNT11, GANAB, GBA2, GBA3, GBE1, GC, GDF10, GINS3, GJA1, GLOD4, GMPS, GNAQ, GNB1, GNB4, GNG7, GNL1, GNL2, GNL3L, GNMT, GOLGA8A, GP9, GPC3, GPD2, GPR149, GPR19, GPR88, GPT, GRAMD1A, GRN, GSK3B, H2AC16, H2AC19, H4C3, HABP2, HADH, HAUS5, HBEGF, HELLS, HEPH, HERC5, HLA-DQB1, HLA-F, HMGA2, HMMR, HMX1, HNRNPU, HOMER1, HOPX, HOXA10, HOXB2, HSD17B4, HSP90AB1, HSPA2, HSPA4L, HTR2B, HTR2C, HTR7, ICOS, ID3, IDH3A, IDI1, IFI30, IFI35, IL15, IL16, IL1R2, IL1RN, IL6, INPP1, ITGAL, ITGB3, ITIH2, ITPK1, JAM3, JUN, KALRN, KBTBD6, KCNH1, KCNQ3, KCNRG, KHDC4, KIAA0930, KIF23, KIFC1, KIT, KLF9, KPNA2, KPNA5, KPNB1, KREMEN2, LAMA1, LAMB1, LAMC2, LANCL2, LAPTM4B, LEMD1, LLGL2, LMLN, LPXN, LRIG3, LRP5, LRPPRC, LSM2, LSM5, LST1, LTBP1, LUC7L3, LY75, LY96, LYRM9, MAB21L1, MAGED1, MAN2A2, MAP1A, MAP3K7, MAP4K5, MAPK13, MAPRE1, MAST4, MCCC2, MCM3, ME1, MECOM, MED12, MEN1, MEP1B, METTL17, METTL9, MFHAS1, MGAT4A, MORC3, MPO, MRPL15, MRPS15, MRPS18B, MRPS22, MS4A3, MSLN, MTDH, MTERF2, MTRF1L, MUC19, MVP, MXI1, MYC, NAA25, NAA30, NADK, NBAS, NBL1, NCF4, NCLN, NCOA3, NCOA7, NCR1, NDUFA2, NDUFB10, NDUFB4, NDUFS1, NDUFV3, NEBL, NEMP1, NFIA, NFIC, NFKBIE, NFKBIZ, NME1, NOCT, NR2F2, NRAP, NRG4, NTAQ1, NTF4, NTRK3, NUCB1, NUDT5, NUFIP2, NUP214, NUP50, NUP54, NUP58, OAF, OGA, OIP5, OLFM1, OLR1, OR1L1, OR6B2, PABPC1, PAG1, PAGE1, PAPLN, PAPSS1, PARP4, PBK, PCDH12, PCSK4, PDCD6, PDE4B, PDE4C, PDX1, PDZK1, PEX7, PGM3, PHACTR1, PHACTR2, PHLDA1, PIM1, PITPNA, PKM, PKMYT1, PLAAT4, PLAC8, PLAU, PLBD1, PLK1, PLXNA3, PMAIP1, PMEPA1, POLE2, POLE3, POLG2, POLR3E, PPDPF, PPFIA1, PPIF, PPM1H, PPM1L, PPP1R9A, PPP2CB, PPP2R5B, PRKCQ, PRKRIP1, PRNP, PROS1, PRR15, PRXL2A, PRXL2C, PSMC5, PSMD7, PSMD9, PTGER3, PTMA, PXDN, PYCR3, QSER1, RAB10, RAB11FIP5, RAB1B, RABAC1, RABGGTB, RACGAP1, RAMP1, RAMP3, RANBP17, RARA, RASAL2, RASGRP2, RASGRP3, RB1, RBFOX2, RBM18, RBM27, RBMS3, RBMY1A1, RECK, REG1B, RELN, RFC4, RFX3, RFX7, RGCC, RGS16, RGS2, RHOF, RILPL2, RIPK1, RNASEH2A, RNF113A, RNF115, RNF39, RNH1, RPA3, RPL10, RPL15, RPP30, RPP40, RPS6KA3, RPS7, RRAS, RRM1, RRM2, RUFY3, S100A9, S100PBP, SAMD11, SAMD9, SCLY, SCN2B, SDC4, SDHB, SEC62, SELENBP1, SELP, SEMA7A, SERINC5, SERP1, SHFL, SHISA6, SHQ1, SIPA1, SKP1, SKP2, SLBP, SLC12A7, SLC1A1, SLC1A4, SLC1A7, SLC22A11, SLC25A40, SLC5A3, SLC6A13, SLCO4C1, SMC2, SMC6, SMPD1, SMU1, SMURF1, SNX2, SOX9, SPAG11B, SPCS1, SPO11, SPRED2, SQOR, SRARP, SRM, SRRT, SRSF6, SRXN1, STC1, STEAP4, STMN2, SUB1, SUCLA2, SUSD4, SUSD6, SYCE2, TAF6, TAGAP, TBC1D1, TBC1D2, TBL1XR1, TBPL2, TCEA1, TCEAL1, TCF7L1, TCF7L2, TFB2M, TFF3, TGIF1, THUMPD2, TIAL1, TIMM17A, TIMP3, TINAGL1, TLE1, TLK1, TLR2, TLR7, TMEM126B, TMEM158, TMEM248, TMEM267, TMEM268, TMX4, TNF, TNFRSF1A, TNFRSF1B, TNFSF13, TNKS2, TOMM34, TOP2A, TOR3A, TOX3, TP53INP2, TP73, TPD52, TPD52L2, TPGS2, TRA2A, TREM2, TRIM32, TRIM44, TRIM73, TRIM8, TRIO, TRPC1, TSEN34, TSPAN5, TSPAN6, TSPO, TST, TTK, UBC, UBE2D3, UBQLN1, UCHL5, UHRF1, UPF3B, USF3, USP11, USP9X, UTP6, UTS2R, UTY, VAMP8, VPS37C, WAC, WDFY4, WDR4, WTAP, XBP1, YPEL5, ZBTB20, ZBTB37, ZBTB38, ZDHHC23, ZFP36, ZIC5, ZKSCAN8, ZMYND11, ZNF200, ZNF318, ZNF395, ZNF768

Column: ADVS-8-2101458-s013.xlsx-S_Table_8_3_GSE21032-Unnamed_146
Caption: Supporting Table 8.3  Click here for additional data file
Genes (620): A4GALT, AAAS, ABTB2, ACBD3, ACOT9, ACSS3, ACTR10, ACYP2, ADAM12, ADGRG6, ADGRL1, ADH6, ADIPOR2, ADO, AEBP2, AFF4, AFP, AGGF1, AGPAT4, AHSG, AIG1, AKAP13, ALCAM, ALDH1A1, ALOX12, ANAPC13, ANGPT1, ANGPTL5, ANKRD1, ANP32A, ANXA3, APC, APOBR, ARAP2, AREL1, ARF4, ARHGAP33, ARHGEF19, ARL4C, ARNT2, ARX, ASF1B, ASH2L, ASL, ATCAY, ATG14, ATG5, ATIC, ATP10B, ATP11A, ATP1A1, ATP2B4, ATP2C2, ATP5F1A, ATP5IF1, ATP5PF, ATP6V1G1, AURKA, AZGP1, B4GALT1, B4GALT5, B9D1, BAG2, BCAT1, BCL2, BHLHE22, BKGD, BLCAP, BLK, BLNK, BLVRB, BMP8A, BPHL, BSG, BTBD10, BUB3, BZW2, C12orf75, C19orf33, C1GALT1C1, C1orf174, C1orf210, CA4, CAMLG, CAPN2, CAPN5, CCDC186, CCDC81, CCL11, CCL20, CCL5, CCL7, CCNA1, CCNB1, CCNB2, CCNG2, CCT6B, CD14, CD164, CD24, CD300A, CD3E, CD47, CD53, CDC6, CDC7, CDH1, CDH17, CDH6, CDK16, CDK2, CDKN1C, CDKN2C, CDKN3, CEACAM5, CEBPB, CENPC, CENPE, CENPQ, CES3, CFB, CHAF1B, CHPF2, CHST15, CHST2, CITED1, CITED2, CLDN14, CLEC12A, CLU, CNN3, COL18A1, COL2A1, CPA4, CPEB2, CPOX, CR1L, CSH2, CSRNP2, CST4, CTNNA1, CTPS2, CTSL, CUL2, CXCL16, CXCR4, CYB5B, CYB5R1, CYLD, CYP4F12, CYP4V2, CYP7B1, DBP, DCAF4, DCTD, DCXR, DDX18, DDX51, DEAF1, DEGS2, DEK, DENND5A, DHCR24, DHFR, DNM3, DOCK2, DOCK8, DPY19L1, ECE1, EFHD2, EFNA5, EFS, EGR2, EIF1AX, EIF3H, EIF4A3, EIF5, EIF5A, ELL2, ELOVL3, ELOVL6, ELOVL7, EMP1, ENAH, ENG, EOMES, EPHA4, EPHX1, ERG28, ETFA, ETNK1, F11, FAM193A, FAM199X, FAM216B, FARP1, FASN, FBN2, FBXO46, FBXO5, FBXO8, FCSK, FDFT1, FGF18, FGFR1OP2, FGFR2, FHAD1, FIG4, FILIP1L, FNBP1, FRAS1, FUCA1, FYN, G3BP2, GALK2, GALNT7, GBF1, GDF11, GDPD2, GET1, GFPT2, GGCT, GHR, GINS3, GLIPR2, GLRX, GLYR1, GMIP, GMNN, GNG10, GOLGA8A, GOLIM4, GPRASP2, GPS2, GTF2E2, GZMA, H2AC14, H2AZ1, H4C3, H6PD, HABP2, HBA2, HCAR2, HCFC1R1, HDDC2, HHEX, HIP1R, HMGXB3, HMMR, HOXC10, HOXC5, HPCAL1, HPS4, HS2ST1, HSPE1, IFI44L, IFI6, IFIT1, IFNL2, IGF1R, IGFBP1, IGFBP2, IGSF6, INSIG1, INTS6, IRF6, ITGA1, ITGA4, ITGAX, ITGB8, IVNS1ABP, JMJD1C, JUND, KARS1, KCNH2, KCNN4, KIAA1217, KIF21A, KIF23, KIF2C, KIF3C, KLRK1, KPNA2, KPNB1, KPTN, KRAS, L1TD1, LAPTM5, LBR, LCA5, LCE1E, LGALS2, LGMN, LHX3, LILRB4, LMAN1, LNPEP, LRRC45, LRRC4C, LRRFIP1, LUM, LYL1, MAD2L1, MAF, MAFG, MAN2A1, MAP1LC3B, MAP2K1, MAP3K5, MAP4, MAPK1, MAPK7, MAPKAPK2, MAST3, MAT2A, MBLAC1, MDFI, MED8, MEGF10, MEIS2, MELTF, MET, MFAP2, MFAP5, MICB, MID1, MMP1, MNDA, MOV10, MRPL2, MRPL57, MRPS15, MRPS33, MSI1, MT1A, MT1X, MT2A, MUC1, MYBPC1, MYLK, MYO1D, NAMPT, NCAM1, NCR3, NDC1, NDEL1, NDUFB2, NECTIN1, NEGR1, NEK2, NENF, NET1, NMT1, NOS3, NPHP3, NPS, NPW, NQO1, NR2F2, NR3C2, NSMCE4A, NT5C3A, NUCKS1, NUCLEOLIN, NUDT3, NUP58, OCA2, OGFR, OGN, OGT, OR1J2, OR5D18, ORC6, OSMR, OTUD3, OXA1L, OXR1, P2RX4, P2RY10, P3H2, P3H4, PABPC1, PABPN1, PADI2, PALMD, PAPOLA, PARM1, PARP1, PARP6, PARPBP, PCDH11X, PCNA, PCSK1, PCYT2, PDE12, PDE7B, PDSS1, PFKFB1, PGR, PGRMC2, PHB1, PHF10, PHTF2, PIP4P1, PIPOX, PITPNM1, PITRM1, PLA1A, PLK2, PLOD2, PLS3, PLXNA4, PMAIP1, PNPLA8, POLR2B, POM121, PPFIBP1, PRB3, PRCC, PSAP, PSG5, PSMA1, PSMC6, PSMD11, PSMD8, PTGER4, PTN, PTPN22, PTPN5, PTPRK, PTX3, PURA, QDPR, QPCT, QTRT2, RAB3B, RAB6A, RAB8B, RABEPK, RACK1, RAD51AP1, RAD54B, RAN, RAP2A, RASA2, RBL2, RBM3, RBP1, RBX1, RCSD1, REEP1, REG3A, REX1BD, RFC1, RFC4, RFC5, RHOT1, RIC8B, RIF1, RIMS2, RIOK3, RIPOR2, RNASE1, RNASEH2A, RNF138, RNF14, RNF145, ROCK2, RPL11, RPL22, RPL22L1, RPS20, RPS21, RSRC2, RTP1, RTP4, RUFY3, RUVBL1, RYBP, SACM1L, SALL1, SAT1, SCN3A, SCNN1A, SEC23B, SEC31B, SEC63, SECISBP2L, SELENOH, SELENOM, SERPINF1, SFN, SIPA1, SIX1, SLC12A6, SLC16A3, SLC1A1, SLC2A1, SLC2A5, SLC38A6, SLC45A4, SLC50A1, SLC6A6, SLC7A5, SLC7A8, SLCO4A1, SMAD7, SMARCA4, SMARCD3, SMURF2, SNCG, SOCS1, SOCS2, SOCS3, SOD1, SON, SOX3, SPACA4, SPATA6, SPATS2, SPRYD3, STEAP1, SUCNR1, SUGT1, SUN2, SUZ12, SYMPK, SYNRG, SYS1, TAC1, TAF13, TANK, TAOK2, TARDBP, TAX1BP1, TBC1D8, TBC1D9, TBX15, TBXA2R, TDRD7, TGFBR3, THAP11, THBD, THOC1, THY1, TLR7, TM4SF1, TMCC3, TMED10, TMEM117, TMEM238, TMEM33, TNFAIP8, TNFRSF9, TNFSF10, TNFSF13B, TNS1, TOMM34, TOP2A, TPX2, TRAF3IP3, TRAIP, TRIM38, TRPC3, TSHR, TSPAN2, TSPAN9, TSPO, TTK, TUBA1A, TUBGCP3, TULP4, TXN, TXN2, TXNIP, TXNRD1, TYMS, U2AF1, UAP1L1, UBA52, UBE2C, UBE2Z, UBFD1, UBR5, UEVLD, UFD1, UPF3A, UQCRH, USP6, VARS1, VCAM1, VCP, VEGFD, VHL, VILL, VLDLR, VPREB1, WAC, WARS1, WASHC5, WBP1, WDR3, WSCD2, XPA, YBX3, ZBED2, ZBTB18, ZCCHC18, ZDHHC11, ZFYVE16, ZMAT3, ZMYM5, ZNF117, ZNF124, ZNF280D, ZNF292, ZNF397, ZNF451, ZNF506, ZXDC

Column: ADVS-8-2101458-s013.xlsx-S_Table_8_3_GSE21032-Unnamed_147
Caption: Supporting Table 8.3  Click here for additional data file
Genes (611): AARS1, ABCC1, ABCC10, ABCC8, ACYP2, ADA2, ADAM12, ADAMTS15, ADAMTS8, ADCY4, ADCY7, ADGRE2, ADK, ADM, ADSL, AGPAT2, AHCTF1, AKAP12, AKAP17A, AKR1A1, ALAS2, ALDH3A2, ALKBH1, ALOX12, ALOX5, AMD1, AMY1A, ANGPT2, ANGPTL2, ANGPTL4, ANKRD10, ANTXR1, AOPEP, APAF1, APBB1IP, APBB2, APOBEC3B, AQP8, AR, ARFGAP2, ARHGAP19, ARK2C, ARMCX4, ATP11A, ATP1B1, ATP5F1A, ATP5PF, ATP6V0E2, ATPAF1, B3GNT5, B4GALT1, BACE2, BICDL1, BLVRB, BRS3, BTG3, BUB3, C4BPB, C6, C7, CAMK2A, CAMK2B, CAPG, CAPN2, CAPZA1, CARNMT1, CASP6, CASP8AP2, CBLB, CBX4, CCDC71, CCDC71L, CCL16, CCL2, CCL4, CCN4, CCND1, CCNE1, CCNF, CCNJ, CCT2, CD14, CD177, CD1D, CD200, CD3D, CD47, CDC14A, CDC16, CDC25C, CDC42EP1, CDC45, CDCA3, CDH26, CDH4, CDK7, CDK8, CDKAL1, CDKN1B, CENPM, CENPN, CEP68, CERK, CERS4, CFL1, CHCHD5, CHD1, CHDH, CHTOP, CITED1, CKLF, CMTM6, CNIH2, CNKSR1, CNTNAP1, COL3A1, COQ2, COX6B2, COX7A2L, CPAP, CREB5, CRELD1, CRTC1, CSDC2, CSH2, CTC1, CTDP1, CTSE, CX3CL1, CXCL5, CXCL8, CXCR4, CYB5A, CYBRD1, CYP1B1, CYP4V2, CYP7B1, DDIT4, DDX23, DEDD, DEK, DHRS9, DIRAS1, DKK1, DOK7, DRC8, DSP, DYNLT2B, DYNLT4, EAF2, ECI2, ECSIT, EIF2B4, EIF3F, EMP1, EMP2, ENC1, ENTPD5, EP300, EPN1, ERCC3, ERICH6, ERMAP, ETNK2, ETV3, EVL, F7, FA2H, FADD, FADS3, FAM117A, FAM168B, FAM185A, FERMT2, FFAR4, FGA, FGG, FH, FKBP11, FKBP1A, FLOT2, FNDC3A, FNDC5, FOXA1, FOXA2, FOXB2, FOXF1, FPR2, FRMD5, FSHB, FURIN, FXYD3, FZR1, GABPB1, GADD45G, GAREM1, GARRE1, GCLM, GDF15, GFUS, GGNBP2, GK, GLIPR1, GLMN, GLO1, GLS, GNAL, GNG11, GOLT1B, GPA33, GPR12, GPR17, GPSM3, GRB14, GRB2, GRK5, GSTO1, GSTT1, GTF3C6, GUCA2A, GUCY1A2, H2BC1, HACL2, HBZ, HCAR3, HEATR3, HEBP2, HIKESHI, HIPK4, HMMR, HNRNPU, HOXD10, HP, HRAS, HRH4, HROB, HS3ST3A1, HSD11B2, HTR2C, ICAM1, ICAM3, ID3, IFI44, IFITM2, IFNGR2, IGF2BP3, IKBKE, IL9R, IMPDH1, INF2, IPCEF1, ISG20, ITGA2, ITM2B, ITPKA, JAZF1, JCAD, JUN, JUNB, KANK1, KCNJ1, KCNS2, KCTD12, KDR, KEAP1, KIF11, KIF18B, KIF5C, KLHL20, KLRC1, KRT17, KRT7, LCMT2, LGALS3, LGALS8, LHX4, LIG3, LRP10, LRP8, LRRC63, LYZL6, MACO1, MAD2L2, MAFB, MAP1B, MAP2K2, MAP3K4, MAP6, MAPK3, MCAM, MCC, MCM10, MED10, MED12, MFAP3L, MFHAS1, MGP, MICAL2, MICALL2, MIS18BP1, MLX, MMD, MMP10, MMP14, MMP2, MND1, MORC2, MPDU1, MRPL18, MRPS10, MRTFA, MTMR14, MUC5B, MVP, MXD4, MYADM, MYO10, MYRIP, NAGLU, NAT1, NCAPG, NDC80, NDUFB9, NDUFS7, NDUFS8, NENF, NEU1, NFASC, NFE2L2, NFIB, NFIX, NFKB2, NFKBIB, NIPBL, NIPSNAP2, NLN, NME2, NMI, NMU, NOC2L, NPM1, NPTXR, NREP, NRIP1, NRXN2, NT5C3A, NUP160, OIP5, OLFM1, OPLAH, OPTN, OR5L1, OR8D1, OSMR, OTUD3, OVOL2, OXCT1, P2RY10, PAIP1, PAQR7, PARPBP, PARVB, PASK, PAXIP1, PCK2, PCLAF, PCMT1, PCNA, PCSK1, PCSK5, PDCD2, PDE8B, PDGFC, PDGFD, PDZD11, PDZD2, PDZK1, PEDS1-UBE2V1, PEX1, PFKFB3, PFKFB4, PGF, PGRMC2, PHB2, PHLPP1, PIGR, PIK3CD, PIM1, PITPNM1, PLA2R1, PLAUR, PLCB4, PLCG1, PLCH1, PLD2, PLEK, PLEKHA3, PLEKHB2, PLK4, PLS1, PLS3, PLVAP, PMEPA1, PMFBP1, POLE, POLE3, PPARD, PPBP, PPIF, PPP1R15A, PPP1R2, PPP2CA, PPP2R1A, PPP3R1, PPP4R3A, PRELP, PRKAA1, PRKCA, PRMT2IP, PRPF38A, PRXL2B, PSMD1, PSMD9, PTP4A3, PTPN14, PTPRC, PURA, PXMP4, RAB3D, RAB4A, RACGAP1, RALGAPA2, RANBP1, RANGAP1, RAP2B, RAPGEF6, RASSF8, RBIS, RBM14, RBM3, RBM8A, RBMS3, RCHY1, REG3G, RFTN1, RGS2, RHAG, RHOF, RNASE4, RNF111, RNF141, RNF213, RO60, RPA1, RPA3, RPL12, RPN1, RPP30, RPS18, RPS26, RPS29, RPS6KA6, RRM1, RSAD2, RSPO1, S100A4, S100B, S100P, S1PR3, SAE1, SCAMP2, SCAMP3, SCN1B, SCN3B, SCNN1B, SCRN1, SCRT1, SDHC, SEC14L2, SELENOP, SEMA5A, SEPHS1, SERINC3, SERPINA5, SERPINB6, SERPINE1, SF1, SF3A2, SGK1, SH3BP4, SIGLEC9, SIX5, SKP1, SLC12A8, SLC16A5, SLC16A7, SLC19A2, SLC1A2, SLC20A2, SLC25A15, SLC2A1, SLC2A2, SLC44A4, SLC4A2, SLC5A12, SLC5A3, SLC6A2, SLC6A6, SLC7A5, SLX9, SMAD7, SMARCC1, SMC3, SMG5, SNRK, SOCS2, SOD3, SORCS3, SOWAHA, SPAG5, SPINT2, SPIRE1, SPTBN1, STAT5A, STK11, STMN4, STOM, STRA6, STRBP, STX3, SULF1, SYNGR3, SYNJ1, TANK, TAPT1, TASL, TBC1D8B, TBL3, TCOF1, TDG, TET1, TFCP2, TFDP2, TGFBR1, TGM5, THBS2, TIGAR, TIMCC, TIMM21, TKFC, TLK1, TM4SF1, TMEM139, TMEM65, TMPO, TMSB10, TMX3, TNFAIP3, TNFRSF10B, TNNT1, TOP2A, TP53BP2, TPD52, TPI1, TPM1, TPX2, TRAF4, TRIM21, TRIO, TRPC7, TSC22D1, TSPAN31, TSPYL4, TTF2, TTK, TULP4, TXLNG, TXN, UAP1L1, UBA3, UBA52, UBE2E1, UBE2I, UBE2S, UBE2V2, UBXN8, UCHL1, UNC13D, USP12, USP6NL, VDAC3, VPS13A, WASHC2C, WDR3, WDR43, WIPI1, WNT5A, WWOX, XPA, XRCC4, ZBTB38, ZBTB7C, ZFAND5, ZNF195, ZNF227, ZNF260, ZNF281, ZNF506, ZNF571, ZNF638, ZNRD2

Column: ADVS-8-2101458-s013.xlsx-S_Table_8_3_GSE21032-Unnamed_148
Caption: Supporting Table 8.3  Click here for additional data file
Genes (615): ABAT, ABCG1, ABHD5, ACADM, ACP3, ACSM3, ADD2, ADGRA3, ADGRV1, ADRB1, ADRM1, AFF1, AKAP1, AKR1B1, ALDH2, ALDH3A2, ALDOC, AMFR, AMOTL1, ANAPC5, ANK3, ANPEP, AP1B1, AP5M1, APEX1, APP, ARAF, ARHGEF40, ARHGEF7, ARL4A, ARMCX3, ARNT, ARSA, ATP12A, ATP2B4, ATP4B, ATP5F1D, ATP6V0E1, ATP6V1A, ATXN10, AURKA, BAALC, BAMBI, BANF1, BARD1, BBOF1, BCL11A, BDKRB1, BPIFA1, BRD9, BRI3BP, BSG, BTN2A1, C12orf60, C1S, C1orf53, C5AR1, C6orf118, CA12, CACHD1, CAMK2A, CAMK2B, CAMP, CBS, CCDC17, CCDC38, CCL17, CCNB1, CCNG1, CCR3, CCT5, CD38, CD48, CDC14B, CDC40, CDC42EP3, CDCA7, CDK13, CDK2AP2, CDK8, CDKN2A, CEBPA, CELA1, CEMIP, CENPE, CENPI, CEP57, CFAP263, CFDP1, CHD1, CHGA, CHM, CHMP3, CHRNA5, CHST3, CHSY1, CHTOP, CITED2, CKLF, CKS1B, CLEC1B, CLEC2D, CLIC6, CLVS1, CMKLR1, CNR2, CNTROB, COL20A1, COLGALT1, COPB2, CORIN, COX14, COX4I2, COX5A, COX6C, COX7B, CPPED1, CRADD, CREBZF, CSF1R, CSTB, CTPS2, CTSD, CTSL, CUL4A, CUX1, CXCL1, CXCR5, CYFIP1, CYP4V2, DCTPP1, DHX29, DLG3, DNA2, DNAJB6, DNAJC1, DNTTIP2, DSG2, DTL, DUSP16, DUSP2, DYNLT5, ECT2, EDAR, EIF2AK4, EIF4A2, ENDOG, ENG, EPHB2, EPS15, EPS8L2, EREG, ERO1A, ESCO2, ETS2, EXOC5, EXOSC2, F2, F2RL1, FABP2, FANCD2, FARP1, FBXO34, FCER1A, FDPS, FEZ2, FGF1, FGF11, FGF13, FGFR3, FIRRM, FKBP1A, FN1, FOS, FOXR1, FSCN1, FURIN, FUT2, G6PC1, GALNT11, GBP7, GDF2, GDI2, GLRX2, GLS2, GMEB2, GMNN, GNB1, GNB4, GNG12, GNGT1, GPR18, GPR35, GPRC5A, GRB14, GRIA1, GSDME, GSTM4, GTF2A1L, GTSF1, GUK1, H1-0, H2AC15, H3C8, H4C2, HBEGF, HCCS, HDLBP, HERC4, HES1, HGD, HILPDA, HMX3, HOMER3, HOXA10, HOXC8, HPGD, HPSE, HS6ST2, HSD17B10, HSD17B4, HSP90AB1, HSPB8, ID3, IDS, IFI16, IFT70A, IGF2, IGF2R, IGLL1, IHH, IL10RA, IL10RB, IL11, IL1B, IL33R, IL4I1, IL6R, IMPA2, INKA2, INPP5J, ISG15, ISLR, ISOC1, ITGA2B, ITGA3, ITGAV, ITGB1, ITGB2, ITGB5, ITGB7, ITPR1, JAG1, KALRN, KANK2, KCNH2, KCNJ13, KCNJ2, KIF2A, KIF4B, KLF13, KLF6, KLF9, KLHL4, KLHL9, KYNU, LACC1, LACTB, LAMTOR2, LAPTM5, LDHB, LEPROTL1, LHFPL2, LIF, LIMCH1, LIMS3, LMBR1, LMNB1, LMO1, LOXL4, LPAR3, LRP8, LRRC23, LRRC26, LRRC8E, LSM4, LY6E, LYPLA2, M6PR, MAD2L1, MAF1, MAFF, MAN2B2, MANF, MAP2K3, MAP2K5, MARCKS, MASP1, MCM10, MCM6, MCUB, MEF2C, MEIS2, MEPCE, MINK1, MKI67, MLF2, MLXIPL, MMP11, MMP15, MMP19, MNAT1, MNX1, MOSPD1, MSH2, MSMO1, MT1F, MT2A, MTFR2, MTMR6, MUC19, MYG1, MYL12A, NAA50, NAB2, NAP1L1, NAV3, NCAM1, NDEL1, NDRG1, NDST2, NDUFS2, NES, NETO2, NFAT5, NFX1, NIPBL, NIT1, NKG7, NKIRAS2, NLN, NNAT, NNT, NOAZFP, NPDC1, NPY1R, NR4A3, NRGN, NRXN3, NUCB1, NUCKS1, NUMA1, NUP153, NUP85, NUP88, NXPE2, OLA1, OR2F2, OR5D14, ORM1, OSBPL1A, OSER1, OSMR, OVOL2, P2RX1, P2RY14, P4HTM, PACSIN2, PADI3, PAIP2B, PAK1IP1, PALLD, PALS1, PAQR3, PARK7, PARP1, PARP2, PATJ, PATL1, PBK, PCDH1, PCDH17, PCK2, PCYT1A, PDAP1, PDLIM5, PDX1, PDXDC1, PEBP1, PER2, PEX19, PFDN2, PGF, PHB1, PHGDH, PIGS, PIK3R1, PIK3R4, PINK1, PKD1, PLA2G2F, PLAAT4, PLB1, PLCB2, PLEKHA3, PLEKHA5, PLIN4, PLOD1, PLPP2, PLTP, PMEPA1, PNLIPRP1, PNP, POLR3GL, POSTN, PPP1R3C, PPP2CB, PPP2R1B, PPP2R2C, PPP2R5B, PPP3CB, PPP3R2, PRIM2, PRKAR2B, PRKCB, PRKCQ, PRKCZ, PRNP, PROS1, PROZ, PRSS22, PSMB3, PSMB6, PSMD10, PSMD2, PTGR2, PTK2, PTP4A1, PTPN3, PTPN6, PTPRE, PTPRS, PURB, PVR, PXDN, PYCR1, RAB11A, RAB3A, RACGAP1, RAD23A, RAD51, RAD51AP1, RAN, RASSF5, RB1CC1, RBBP7, RBM14, RBM4, RBM47, REEP5, REG4, RERE, REV3L, RGS20, RGS9, RIN2, RIPPLY3, RNASE4, RND3, RNF14, RNF144B, RNF170, RNF20, ROR1, RPA2, RPL13, RPS27, RRAGA, RRS1, RSPH6A, RUNX1T1, RXFP4, SALL4, SAMD4A, SAMSN1, SEC11C, SEH1L, SELENOP, SERBP1, SERINC3, SERPINB1, SERPINE1, SERPINE2, SESN1, SFR1, SKA3, SKAP1, SLC14A1, SLC19A1, SLC1A3, SLC25A27, SLC25A4, SLC2A3, SLC30A1, SLC39A10, SLC8A3, SMAD4, SMARCA2, SMG1, SMPDL3A, SMURF1, SNAP91, SNRK, SOAT1, SOCS7, SON, SOX9, SP140, SPDYE1, SPINK2, SPOCK1, SPRR1B, SPRR2F, SPRYD3, SPTBN1, SRSF5, SRSF8, ST3GAL1, ST6GALNAC5, STAT5B, STK10, STK17B, STOM, STX16, STX8, SYNCRIP, TACC1, TADA2B, TBC1D10C, TCAF1, TCF12, TCF21, TCF4, TEAD2, TGFB1, TGFBR2, TIGAR, TIMM29, TIMP1, TIPARP, TJP1, TLR8, TMEM109, TMEM116, TMEM160, TMEM167A, TMEM50B, TNF, TNFAIP6, TNFRSF10B, TNFRSF12A, TNFRSF21, TNFRSF25, TNFRSF9, TOMM22, TOP2A, TP53BP2, TPP1, TRAFD1, TRAIP, TRDN, TRIM21, TSC22D1, TSPAN8, TSR1, TTC9, TUBD1, TUFM, TUG1, TUSC2, TYMP, UBTF, UCP2, UGCG, UPF2, URB2, VAMP1, VAT1, VAV3, VCAN, VCL, VEGFA, VEGFD, VOPP1, VPS11, VSIG4, WDR45, WRAP73, WSB1, XPO1, XPOT, XRCC5, YOD1, ZBED5, ZBTB16, ZCCHC24, ZDHHC20, ZER1, ZFYVE1, ZHX2, ZNF274, ZNF34, ZNF395, ZNF750, ZSCAN1

Column: ADVS-8-2101458-s013.xlsx-S_Table_8_3_GSE21032-Unnamed_149
Caption: Supporting Table 8.3  Click here for additional data file
Genes (615): ABCA5, ABCB11, ABCC2, ABHD2, ABHD3, ABL1, ACP3, ACTN2, ADAM19, ADAMTS4, ADGRG2, ADK, ADM, AGO2, AGPAT2, AGR2, AHNAK2, AKR1C2, AKT2, ALDH2, ALDH5A1, ALG14, AMIGO2, AMOTL2, ANGPTL3, ANKLE2, ANXA10, ANXA3, ANXA6, AOAH, APEX1, APOD, APOE, APRT, ARAP1, AREG, ARFIP1, ARHGDIB, ATP13A3, ATP2C1, ATP5MF, AURKA, AXDND1, B3GNT5, BAALC, BAG5, BAIAP2L1, BCAR1, BCL9, BCR, BDKRB2, BHMT, BIRC2, BIRC5, BLTP1, BMP6, BNIP3, BRAF, BTG2, C11orf21, C1GALT1C1, C1QB, C6orf52, CA2, CACNG8, CAMK2D, CANT1, CANX, CAPN13, CARD6, CASKIN2, CCDC14, CCDC166, CCL19, CCNB2, CCNC, CCNE1, CCNO, CCR4, CD2AP, CD63, CD86, CDC20, CDC25A, CDC27, CDC40, CDCA7, CDH10, CDIN1, CDR2L, CDS2, CEBPD, CEBPG, CENPA, CENPM, CEP15, CERK, CFB, CFLAR, CGRRF1, CHN1, CHST14, CHST5, CKAP2L, CLDN1, CLDN4, CLDN5, CLEC2B, CMC2, CNNM2, CNOT8, COBL, COPS8, COTL1, COX8A, CPT1A, CPT1C, CREB5, CRHBP, CRYZ, CSE1L, CTLA4, CTNND2, CTSC, CUTC, CXCL8, CXCR4, CYB561A3, CYTH3, DAZL, DBNDD1, DCLRE1B, DDX54, DECR1, DEF6, DGAT2, DHX9, DMWD, DOK1, DPY19L1, DRG1, DSTN, EBNA1BP2, EDC4, EFNA5, ELOC, EMC6, EPHA2, ERG, ERN1, ETF1, ETV1, EXO1, EXTL3, FABP5, FAM20A, FAM217A, FARP1, FARP2, FAT1, FBXO11, FCAR, FCGR2A, FCHSD2, FGF12, FGF9, FGL2, FGR, FKBP4, FN1, FOSL1, FOXG1, FOXM1, FOXP1, FRYL, FUT8, FXYD3, G0S2, GABBR2, GALE, GALK1, GATA4, GATD1, GATD3, GBE1, GCHFR, GDF15, GDF3, GFRA1, GH1, GHRHR, GINS1, GJA1, GLA, GLIPR1, GLIPR2, GML, GNAI2, GNGT1, GNGT2, GOLGA3, GP1BA, GPATCH1, GPD1, GPR15LG, GPR21, GPRC5A, GRAMD1B, GRB2, GRIPAP1, GTF2E2, H1-0, H2AJ, H2AZ1, H2BC21, HADH, HAND1, HAPSTR1, HBQ1, HCK, HDLBP, HHEX, HIRA, HIRIP3, HLX, HMGN4, HNRNPK, HOMER3, HOXA10, HPCAL1, HPD, HPGDS, HPS4, HR, HSD17B4, HSP90AB1, HTATIP2, HTR7, HYOU1, ID1, ID2, IDH2, IL13RA1, IL1B, INSM1, INTS5, IPO9, IQGAP1, IRF1, IRF7, IRS1, ITGA5, ITGAE, ITM2B, ITPKB, JARID2, JPT1, KAT6A, KATNBL1, KCNAB1, KCNE5, KCNJ3, KCNMA1, KDM7A, KHSRP, KIF26A, KIF2A, KIN, KLHL36, KLK6, KNL1, KPNB1, KRAS, L1TD1, LAMA1, LARP6, LARP7, LASP1, LCK, LCORL, LCP1, LDLRAD4, LMAN1, LPAR4, LRP8, LRPAP1, LRRC37A3, LTB, LTB4R2, LYN, MAB21L3, MADCAM1, MAF1, MAGEA6, MAOB, MAP1A, MAP6, MAPK1, MAPK7, MAPK8, MAPRE2, MAPT, MARF1, MATCAP2, MAZ, MBL2, MCFD2, MCM4, MDH2, MDK, MELK, MET, MIS12, MIS18BP1, MKKS, MLANA, MLLT10, MLLT11, MMD, MMP12, MMP3, MON1B, MRPL3, MRPS12, MRPS2, MRPS7, MTCL2, MTERF2, MTUS1, MYDGF, MYEOV, MYO1F, MZT1, NABP1, NBN, NDC1, NDRG1, NDUFA10, NDUFAF3, NEK3, NELFA, NEXMIF, NFE2L3, NFIL3, NFKBIA, NFKBIZ, NIP7, NNMT, NOLC1, NOP56, NOPCHAP1, NPR2, NPR3, NRXN3, NSMAF, NSUN4, NT5E, NTRK2, NUAK1, NUDC, NUF2, NUFIP1, NUPR1, OAS2, ODAD1, OGFR, OGT, OLFML2B, OPN1LW, OPTN, OR1N2, OR52I1, OR8U1, ORC1, OSBPL10, OSGIN2, OTOR, OTULINL, PACSIN2, PAIP2, PAK1IP1, PAPOLA, PBX2, PCDHB16, PCMTD1, PCSK5, PDCD10, PDE9A, PDGFD, PDIA3, PELI1, PFN1, PHLDB2, PHTF2, PIGR, PIGV, PIK3AP1, PIK3C3, PIK3CD, PKNOX1, PKP4, PLA2G10, PLAUR, PLK1, PLK4, PLXDC1, PMP22, PNPLA4, PNPLA7, PNRC1, POLB, POLD1, POLR1B, POLR2D, POPDC3, POU3F1, PPA1, PPP1R8, PPP2R1A, PPP2R2A, PPP2R3B, PRKAA1, PROS1, PRPF19, PRPS1, PRSS12, PSEN1, PSMA4, PSMB8, PSMD10, PSMD11, PSMD3, PSME1, PTPN1, PTPN11, PTPRA, PTPRC, PTPRK, PTPRS, PWP1, PWWP2A, PXDC1, PXN, PXYLP1, QDPR, QRFP, QSOX1, RAB22A, RAB27B, RABEPK, RABGAP1, RABGEF1, RAC1, RAN, RANBP3, RAPGEF4, RASGRP1, RBBP8, RBFOX1, RBFOX2, RFX2, RHOC, RMND1, RNF11, RNF121, RNF144B, RPA3, RPL15, RPL28, RPS7, RRAD, RRAS2, RTN1, S100A4, S1PR4, SAMHD1, SCARB1, SCML1, SCN1B, SDC1, SEC13, SEC16A, SELENOP, SEMA3D, SERF2, SEZ6L2, SFR1, SGK1, SGO2, SH2D3A, SH3BP2, SH3BP4, SIK3, SIVA1, SKP1, SKP2, SLC15A3, SLC17A1, SLC1A6, SLC20A1, SLC25A14, SLC25A39, SLC25A4, SLC25A6, SLC28A1, SLC2A1, SLC2A4, SLC30A3, SLC6A15, SLC7A2, SLCO1B3, SLFN5, SLK, SMC1A, SMC2, SMG7, SMNDC1, SMTN, SNAP23, SNAP29, SNRPD2, SNTB2, SNU13, SNW1, SNX10, SORBS2, SORL1, SPDEF, SPIC, SPRYD7, SRGAP2, SRPX2, SRSF6, SRSF9, ST3GAL6, ST6GAL1, STAT1, STK10, STMN1, STOM, SULF1, SULF2, SUN2, SYNGR3, SYPL1, TACC1, TAF1A, TAF2, TANK, TAP1, TBC1D22B, TBC1D24, TBCD, TBX20, TCIM, TCP1, TEAD4, TESK1, THRAP3, TICRR, TIMM17A, TIPE1, TLN1, TM6SF1, TMC6, TMEM176B, TMEM45B, TMSB10, TNFRSF11B, TNFRSF12A, TNS3, TOM1L2, TP53, TPST2, TPTE2, TRAT1, TRMT61A, TRPV2, TTC1, TXNIP, TYROBP, TYRP1, UBE2G2, UBE2L6, UBQLN2, UBR5, UBXN10, UGCG, UGT2B4, UQCR11, UQCRC2, URM1, USP1, USP10, VASH2, VEGFC, VPS37A, VRK1, WARS1, WASF1, WDR1, WDR46, WFS1, WNK1, WWOX, XKR7, XRCC3, XRCC5, YKT6, ZNF148, ZNF205, ZNF34, ZNF587, ZNF598, ZNF83

Column: ADVS-8-2101458-s013.xlsx-S_Table_8_3_GSE21032-Unnamed_150
Caption: Supporting Table 8.3  Click here for additional data file
Genes (608): ABHD17C, ABTB2, ACADVL, ACAT2, ACKR1, ADAMTS4, AFDN, AGO4, AIDA, AK5, AKR1A1, AKR1E2, ALCAM, ALDOC, ANK3, ANKRD55, ANOS1, APIP, APLP2, APOA1, APP, AQP8, ARCN1, ARHGAP12, ARMC6, ARNT2, ARRDC4, ARTN, ASAH1, ATAT1, ATF3, ATF6, ATOSA, ATP11C, ATP5ME, ATP5PF, AUTS2, AZIN1, B3GAT1, B4GALNT2, BAK1, BARX2, BCL2, BCL3, BECN1, BEST1, BHLHE40, BLTP1, BMERB1, BRAF, BST2, BTBD7, BTG1, C14orf132, C3AR1, C4A, C4orf33, CACNA1E, CACNA2D2, CAP1, CAP2, CAPG, CAPRIN1, CAPZB, CARS1, CBR1, CCDC126, CCL19, CCL20, CCNA1, CCNB1, CCNE2, CCNG1, CCT6A, CD1E, CD38, CD3D, CD47, CD63, CD9, CDC42EP2, CDC45, CDCP1, CDK1, CDK14, CDK6, CENPC, CENPE, CENPM, CENPV, CEP135, CFAP91, CFDP1, CH25H, CHCHD3, CHEK1, CHMP5, CIRSR, CISD2, CISD3, CKAP4, CLCN3, CLDN2, CLPS, CLTB, CLVS1, CNDP2, COL11A2, COLEC10, COX11, COX8A, CPEB1, CPSF4, CRABP2, CRB2, CREM, CSRP2, CTH, CUEDC2, CXCR6, CYB5R1, CYP27C1, CYTH1, CYTH2, DBNDD2, DCAF11, DDIAS, DDN, DDX19B, DDX60, DEK, DHX15, DHX58, DIO2, DNAH3, DQX1, DSP, DUSP10, DUSP2, DUT, E2F5, EARS2, EDNRA, EEIG1, EFR3A, EGFR, EGLN1, EID1, ELOB, ELP1, EMG1, ENO2, ENSA, EPB41L2, EPCAM, EPHX2, EPPK1, EPS15L1, ERBB4, ERCC6L, ETHE1, EXOSC8, EZH2, FADS1, FAM53C, FANCG, FANCI, FBN2, FBXL3, FBXO2, FCER1G, FCRLA, FDX1, FEZ1, FGB, FGF9, FGL1, FGL2, FKBP10, FLI1, FMOD, FTCD, FTL, FZD1, GADD45A, GALNT12, GALNT7, GAST, GATA4, GCDH, GCH1, GDF15, GDF5, GGCX, GH2, GINS2, GKAP1, GLB1, GLCE, GLRX3, GMPS, GNA15, GNB1, GNG7, GPCPD1, GPD1L, GPM6B, GPNMB, GRB7, GRHPR, GRWD1, GSK3B, GSTA4, GSTM1, GSTP1, GSTZ1, GTF3A, GUCA1B, GYPC, H3-3A, HAUS3, HES6, HGH1, HIBCH, HIF3A, HINFP, HJURP, HLA-DPA1, HLX, HMG20A, HOMER2, HPS4, HS3ST3A1, HS3ST3B1, HSD17B10, HSPBP1, HSPD1, HSPE1, ICA1, IDI1, IFI16, IFIT1, IFIT3, IFNA5, IGDCC4, IKBKB, IL13RA1, IL17RB, IL21, IL2RA, IL7R, IMMP2L, IQCF5, IRX4, ITGA1, ITGA9, ITM2B, ITPKA, ITPKC, ITPR2, JPT1, JUNB, KCNJ2, KCNJ4, KCNN4, KIAA0319, KIF1B, KIF23, KIF2A, KIF3A, KIF4A, KISS1, KLC2, KLF10, KLF9, KLHDC8A, KLHL2, KLHL22, KLRD1, KNL1, KREMEN1, KRT19, LAIR1, LAMP1, LAPTM4A, LBX2, LHPP, LILRA1, LIPA, LITAF, LMNA, LMNB2, LPCAT1, LPIN3, LRBA, LRRC8C, LSM12, LTBP3, LYN, MAP2K1, MAP4K5, MAPK3, MCEE, MCHR1, MCM5, MDH2, MED7, MEOX1, MGLL, MICAL2, MIF, MKRN3, MME, MMP13, MOGS, MPZL1, MRGPRX3, MRPL9, MRPS18B, MRPS21, MTHFD1, MTOR, MTUS1, MUC1, MYB, MYC, MYO9A, MZT1, MZT2B, NAA16, NCALD, NCK2, NDUFA6, NDUFA8, NDUFAB1, NECAB2, NEDD4L, NEK4, NFE2L2, NFIA, NIT1, NKX2-6, NLGN2, NME3, NOD2, NOL8, NPAS2, NPR2, NPY5R, NT5E, NTS, NXN, OLFM1, OPALIN, OR10A5, OR51B5, OR5AS1, OR6C6, ORC2, OS9, OTULINL, P2RX3, PAX3, PCBD2, PCLAF, PDCD4, PDCD5, PDE4B, PDK3, PENK, PFAS, PFDN5, PHLDA1, PHLDA3, PIK3AP1, PIK3CG, PIK3R2, PIN1, PIP4K2C, PITPNM2, PKP1, PLA2G2A, PLAGL1, PLET1, PLK1, PLK4, PLSCR1, PNPO, POFUT3, POGLUT1, POLD2, POLE, POLR2I, POMZP3, POP1, POU2AF1, PPARA, PPIG, PPP1R11, PPP2CB, PPP2R1B, PPP2R2C, PPP2R5A, PPP3CA, PPP5C, PRF1, PRG4, PRKCD, PRKCQ, PRKDC, PROM2, PRPF18, PRPS2, PRSS23, PSEN2, PSMB10, PSMD11, PSMD12, PSMD4, PTAFR, PTEN, PTGER4, PTHLH, PTP4A2, PTPN12, PTPRE, PUM3, PYCR1, PYCR3, RAB11FIP1, RAB31, RABIF, RAC1, RACGAP1, RAD54B, RAPGEF1, RAPGEF2, RARA, RBL1, RBM15, RBM5, RCBTB2, RDH11, RECK, REEP1, RET, RGN, RGR, RGS3, RHOBTB3, RHOU, RHPN1, RIC8A, RIOK3, RIPOR3, RNASE1, RNASET2, RND3, RNF25, ROCK1, ROS1, RPL17, RPL23A, RPP25, RPS16, RPS27, RRM2, RSPO2, RUFY2, S100A11, SAA1, SAC3D1, SAFB2, SAMD4A, SASS6, SDC2, SDHB, SEH1L, SELPLG, SERPINA1, SF3B5, SFPQ, SH3KBP1, SKA1, SKA3, SKP1, SLC12A9, SLC16A10, SLC19A1, SLC1A7, SLC20A2, SLC25A4, SLC25A6, SLC29A2, SLC2A5, SLC36A1, SLC39A4, SLC39A6, SLC7A5, SLC7A6, SLCO4A1, SLPI, SMC1A, SMC2, SMC3, SMYD2, SNCA, SNRPD1, SNX5, SOX4, SPARCL1, SPDYE8, SPIB, SPRED2, SQLE, SRD5A1, SRGAP3, SRP9, SRRT, SRSF8, ST3GAL6, ST8SIA1, STX11, SULT1B1, SUPT7L, SYBU, SYNE1, TAC1, TAGLN3, TAL1, TAP1, TATDN2, TBC1D8, TBCB, TC2N, TCAF1, TENT4A, TERF2IP, TES, TEX14, TF, THUMPD1, TIMP2, TIPE2, TK1, TKTL1, TLE6, TM4SF1, TMEM106B, TMEM176B, TMEM230, TMEM41B, TMF1, TMPO, TMSB15A, TMSB4X, TNFAIP8, TNFRSF19, TNFRSF8, TNS1, TNXB, TP63, TPD52, TPI1, TPM1, TRAF1, TRIB1, TRIM3, TRRAP, TSC22D3, TSEN54, TTC13, TTF2, TTYH1, TUSC3, TXNIP, U2AF2, UBA2, UBE2I, UBE2S, UBE2Z, UBR7, UNC5A, USP30, USP7, UTRN, VAMP5, VANGL2, VAV2, VEGFB, VPS37A, VTI1B, WNT10A, WT1, XPO1, YPEL1, ZCCHC9, ZDHHC7, ZFAND5, ZFAND6, ZNF134, ZNF143, ZNF146, ZNF217, ZNF350, ZNF430, ZNF91, ZZEF1
